Paper: PMC7545264
Source: Rummagene, which extracts columns of genes from supplementary tables. Genes are given as human symbols even where the study used another organism, and not in the table's order.

Column: fmolb-07-577710.nxml--AARS1
Caption: nomenclature of the components of this complex in humans defines genes and protein subunits (**Table 8**)  Components of the multisubunit protein complex eEF1EEF1A1EEF1A2EEF1B2EEF1DEEF1GVARS
Genes (22): AARS2, DARS1, DARS2, GARS1, HARS1, HARS2, IARS1, IARS2, KARS1, LARS1, LARS2, MARS1, MARS2, QARS1, RARS1, RARS2, SARS1, SARS2, VARS1, VARS2, YARS1, YARS2

Column: fmolb-07-577710.nxml--Gene
Caption: nomenclature of the components of this complex in humans defines genes and protein subunits (**Table 8**)  Components of the multisubunit protein complex eEF1EEF1A1EEF1A2EEF1B2EEF1DEEF1GVARS
Genes (6): EEF1A1, EEF1A2, EEF1B2, EEF1D, EEF1G, VARS1
